Paper: PMC8793673
Gene lists read by software from the paper's tables and supplementary files (Rummagene). Names were converted to human gene symbols, whatever the organism studied; row order is not kept.

Column: Table1.DOCX-0-Gene
Caption: Click here for additional data file
Genes (5): MTPAP, PEX6, SPAST, SPG7, VPS13D
